Paper: PMC10806268 (part 2 of 167)
Source: Rummagene, which extracts columns of genes from supplementary tables. Genes are given as human symbols even where the study used another organism, and not in the table's order.

Column: mmc5.xlsx-h_all_v2022_1_Hs_symbols-Unnamed_64
Genes (2497): A2M, AADAT, AAK1, AARS1, ABAT, ABCA12, ABCA2, ABCA8, ABCB4, ABCC8, ABCD1, ABCE1, ABCG1, ABHD6, ABI3BP, ABL1, ABL2, ABLIM3, ABRAXAS1, ACAA1, ACACA, ACACB, ACADL, ACADM, ACADS, ACAP3, ACBD3, ACE, ACER2, ACKR3, ACKR4, ACKR5, ACOT7, ACP3, ACSBG1, ACSL3, ACSL4, ACTB, ACTG1, ACTL6A, ACTN2, ACTR10, ACVRL1, ADAM30, ADAMTS12, ADAMTS3, ADAMTS4, ADAMTS5, ADAMTS6, ADAMTSL2, ADAMTSL4, ADAP2, ADAR, ADCY3, ADCY5, ADCY7, ADCYAP1R1, ADD2, ADD3, ADGRF5, ADGRL1, ADH5, ADIPOQ, ADM, ADNP, ADORA1, ADORA2B, ADRA1A, ADRA1B, ADRA2A, ADRA2C, ADRB1, ADRB2, ADSS2, AEBP2, AFTPH, AGBL4, AGBL5, AGK, AGO2, AGPAT1, AGR2, AGRP, AGT, AHCY, AHCYL1, AHSG, AIF1, AK4, AKAP1, AKAP13, AKIRIN1, AKT1, AKT1S1, AKT2, AKT3, AKTIP, ALAS1, ALDH1L2, ALDH3B1, ALDOB, ALG2, ALKBH2, ALKBH7, ALOX5AP, ALS2, ALYREF, AMER2, AMFR, AMHR2, AMN, AMPD3, AMTN, ANAPC11, ANAPC15, ANAPC2, ANGPT1, ANK3, ANKLE2, ANKRD1, ANKRD27, ANKRD31, ANKRD33, ANO10, ANO6, ANO7, ANXA1, AOAH, AP1AR, AP2M1, AP3B2, AP3D1, APAF1, APC, APEX1, APH1B, APLNR, APOA1, APOA4, APOA5, APOBEC1, APOBEC3D, APOC3, APOD, APOE, APOF, APP, AQP1, AR, ARAP2, AREG, ARF3, ARF6, ARFGAP3, ARG1, ARG2, ARHGAP35, ARHGAP44, ARID1A, ARID2, ARIH1, ARIH2, ARL13B, ARL2BP, ARL8B, ARMC12, ARMC8, ARRB2, ARSB, ASAH2, ASAP3, ASIC1, ASIC4, ASIP, ASPA, ASPG, ASPH, ATAD5, ATF2, ATF4, ATG5, ATP10B, ATP13A2, ATP1A2, ATP2B4, ATP5F1A, ATP5F1E, ATP5MC3, ATP6V0C, ATP6V0D1, ATP6V1B1, ATP6V1B2, ATP7A, ATP8A2, ATXN7, AVPR1A, AVPR1B, AXIN1, AXIN2, AZI2, AZU1, B2M, B3GALNT2, B3GNT2, B3GNT4, B3GNT6, B4GALT1, B4GALT6, BACE1, BAD, BAG6, BAIAP2, BAIAP3, BAK1, BAMBI, BARHL2, BAX, BBC3, BBS1, BBS2, BBS4, BCAR3, BCAT1, BCHE, BCKDHB, BCL2, BCL2L1, BCL2L11, BCL2L13, BCLAF1, BDH2, BDKRB2, BEND3, BEST4, BHLHA15, BIRC3, BIRC5, BLOC1S3, BLOC1S5, BLVRA, BMERB1, BMI1, BMP1, BMP2K, BMP4, BMPR1A, BMPR1B, BMPR2, BOD1L2, BOK, BOLL, BPTF, BRCA2, BRF1, BRINP2, BRIP1, BRSK1, BSN, BST1, BTBD18, BTG2, BTK, BTLA, BTN3A1, BTRC, BUB1, BUB1B, C1QA, C1QTNF12, C2CD2L, C2CD5, C3, C4A, C4BPB, C5AR2, C9orf72, CA2, CA6, CAB39, CACNA1G, CACNA2D1, CACNA2D3, CACNB2, CACNG2, CACNG3, CACNG5, CACTIN, CADPS2, CALD1, CALHM3, CALM1, CALR, CAMK2B, CAMK4, CAMKK1, CAMSAP1, CANX, CARD11, CARD8, CARD9, CARM1, CARMIL1, CARMIL2, CASC3, CASP3, CASP7, CASP9, CAST, CAT, CATSPER1, CATSPER2, CATSPER3, CAV1, CAV3, CAVIN1, CBFB, CBLB, CBS, CBX2, CC2D1B, CCDC13, CCDC22, CCDC47, CCDC63, CCDC85C, CCDC88A, CCL1, CCL14, CCL2, CCL24, CCL25, CCL3L1, CCL5, CCL8, CCM2, CCN2, CCNA1, CCND1, CCNG1, CCR1, CCR3, CCR7, CCT5, CCT7, CD109, CD160, CD163, CD19, CD1D, CD200, CD22, CD300A, CD33, CD36, CD37, CD38, CD3E, CD4, CD40, CD40LG, CD47, CD52, CD63, CD74, CD79A, CD9, CD96, CDC14C, CDC20, CDC23, CDC25B, CDC25C, CDC42, CDC42EP4, CDC45, CDC73, CDCA8, CDH17, CDKN2C, CDKN2D, CDON, CEACAM20, CEACAM3, CEBPA, CEBPB, CEBPG, CELA1, CELF3, CELF4, CELSR2, CENPC, CENPF, CENPT, CEP131, CEP135, CEP19, CEP43, CEP57, CEP70, CERS1, CERS4, CETN2, CFAP126, CFAP45, CFAP58, CFHR4, CFL1, CGN, CHCHD1, CHD4, CHD7, CHD8, CHEK1, CHEK2, CHFR, CHGA, CHI3L1, CHMP1B, CHMP2B, CHMP3, CHMP4A, CHMP6, CHN1, CHP1, CHP2, CHRDL1, CHRM1, CHRM5, CHRNA5, CHRNB1, CHRND, CHST14, CHST7, CHST9, CHSY3, CHTOP, CHUK, CIB3, CIBAR1, CIRBP, CIT, CITED1, CKAP2, CKMT2, CLC, CLCC1, CLCF1, CLCN3, CLCN4, CLDN1, CLDN16, CLDN19, CLDN6, CLDN9, CLEC16A, CLEC4D, CLEC7A, CLIP3, CLN3, CLN6, CLNK, CLOCK, CLP1, CLSTN3, CLTC, CLU, CMA1, CNKSR3, CNN3, CNP, CNR2, CNTN2, CNTNAP2, COCH, COL11A2, COL1A2, COL24A1, COL2A1, COL3A1, COL5A2, COL8A2, COLEC10, COLEC12, COMP, COPS3, COPS7B, CORIN, CORO1B, COX11, COX15, COX19, COX20, COX7A1, COX7B, COXFA4, CP, CPA3, CPLX3, CPSF6, CPT1C, CREB1, CRHBP, CRHR1, CRKL, CRP, CRY2, CRYAB, CRYBG3, CRYGN, CRYM, CRYZL2P-SEC16B, CSF1, CSF1R, CSF2, CSF3, CSK, CSN2, CSNK1A1, CSNK1D, CSNK2A2, CSNK2B, CSPG5, CST2, CST6, CSTA, CTAGE6, CTBP1, CTH, CTHRC1, CTNNB1, CTNND1, CTNND2, CTSB, CTSD, CTSF, CTSK, CUX1, CX3CL1, CX3CR1, CXADR, CXCL10, CXCL13, CXCL16, CXCL5, CXCL9, CXCR2, CXCR3, CXCR4, CXXC4, CYFIP1, CYFIP2, CYGB, CYP17A1, CYP1A1, CYP24A1, CYP26B1, CYP27A1, CYP27B1, CYP27C1, CYP2A13, CYP2A6, CYP2C19, CYP3A7, CYP4F2, CYP4V2, CYP7A1, CYP7B1, CYS1, DAB1, DAB2, DAB2IP, DAP, DAPK1, DBN1, DBNL, DCP1A, DCP1B, DCP2, DCT, DCTN3, DCX, DDRGK1, DDT, DDX3X, DDX42, DEAF1, DECR2, DEF6, DEFA6, DEFB119, DEFB124, DEK, DEPP1, DGKG, DHFR, DHH, DHPS, DHRS7C, DHX36, DIABLO, DIAPH1, DIRAS1, DIS3L, DISC1, DKK1, DKK3, DLC1, DLG1, DLG3, DLK1, DLL1, DLX2, DMC1, DMD, DMP1, DMRTC2, DMTN, DNAAF4, DNAH11, DNAH14, DNAJA2, DNAJB11, DNAJC7, DNASE1L3, DNM1, DNMBP, DNMT3A, DNMT3B, DOCK11, DOCK8, DPEP1, DPH3, DPP4, DRAM2, DRAP1, DRD4, DRD5, DROSHA, DRP2, DSCC1, DSG2, DSP, DSTYK, DTWD1, DUSP19, DUSP4, DUSP9, DVL2, DVL3, DYNC1LI2, DYNC2I1, DYNLL1, E2F1, E2F2, E2F3, E2F7, ECHDC3, ECI1, EDA, EDAR, EDN1, EDN2, EDNRB, EEF1A1, EEF2, EFNA1, EFNB2, EFNB3, EFR3A, EGFL7, EGFR, EGR1, EGR2, EGR3, EHD2, EHD4, EID1, EID3, EIF2AK1, EIF2AK4, EIF2B1, EIF2S1, EIF3H, EIF3M, EIF4A3, EIF4G1, EIF4G2, EIF4H, EIPR1, ELANE, ELAVL4, ELL, ELP1, EMC7, EML2, EML3, EMP2, EN1, ENO2, ENPP2, ENTHD1, EOMES, EP300, EP400, EPAS1, EPB41, EPB41L5, EPB42, EPC2, EPCAM, EPHA2, EPHA5, EPHB1, EPHB6, EPHX1, EPHX2, EPO, EPPK1, EPS8, EPS8L1, ERBB3, ERBB4, ERBIN, ERC1, ERCC3, ERCC6, EREG, ERFE, ERLEC1, ERLIN2, ERN1, ERN2, ERRFI1, ESPL1, ESR1, ESR2, ESRRA, ESRRB, ETF1, EVC, EVC2, EXOC3, EXOSC5, EXOSC6, EXOSC9, EXT1, EXT2, EXTL1, EXTL2, EXTL3, EZH2, F11R, F2RL1, F8A1, F9, FA2H, FABP3, FABP5, FADD, FAM107A, FAM161A, FAM9A, FANCD2, FAXDC2, FBLN2, FBXL17, FBXL4, FBXO15, FBXO22, FBXO4, FBXO6, FBXO9, FBXW11, FBXW7, FCGRT, FCHO1, FCHSD2, FDPS, FER, FERMT1, FERMT2, FGA, FGB, FGD2, FGD4, FGD5, FGF10, FGF13, FGF17, FGF19, FGF2, FGF5, FGF7, FGF8, FGFR1, FGFR2, FGFR3, FGG, FGL2, FHL1, FKBP1A, FKBP1B, FKBP2, FLII, FLNA, FLRT1, FLT3, FLT4, FMO1, FMR1, FN1, FOLR2, FOS, FOXA1, FOXA2, FOXC2, FOXF2, FOXH1, FOXK2, FOXO3, FOXO4, FOXO6, FOXP1, FOXP2, FPGT, FPR2, FRMD4B, FRS2, FRZB, FSCN1, FSD1, FSHB, FTCD, FTH1, FTO, FUS, FUT2, FXN, FYN, FZD10, FZD6, FZD7, FZD8, G6PD, GAB1, GABRG3, GABRR3, GADD45A, GADD45G, GAL3ST1, GAL3ST3, GALNS, GALNT17, GALNT3, GALNT4, GALR1, GAP43, GAS6, GATA1, GATA2, GATA3, GATA4, GATA5, GATA6, GATAD2A, GBA3, GBE1, GBF1, GBP1, GBP7, GCG, GCGR, GCH1, GCK, GCLC, GCSAM, GDF3, GDF6, GDI1, GDNF, GDPD2, GEM, GEN1, GFAP, GFER, GFI1, GFM1, GFRA1, GFRAL, GGA2, GGT6, GHRL, GHSR, GIMAP7, GIPR, GIT1, GJA1, GJA5, GJB6, GK2, GLMN, GLRA1, GLRX, GLYATL1, GMPPB, GNA12, GNAI1, GNAI2, GNAI3, GNAL, GNAQ, GNAS, GNAT1, GNB5, GNG2, GNG3, GNG5, GOLGA2, GOLGA6A, GOLGA7, GOLGA8H, GOLPH3L, GP1BB, GP9, GPC3, GPI, GPIHBP1, GPKOW, GPLD1, GPM6A, GPNMB, GPR15, GPR174, GPR33, GPR84, GPSM2, GPT, GPX1, GRIA1, GRIA2, GRIK3, GRIN2B, GRIPAP1, GRK7, GRM1, GRM2, GRM5, GRPR, GSAP, GSDME, GSG1L, GSK3A, GSN, GSS, GSTM2, GSTM4, GSTO1, GTF2F1, GTPBP4, GUCY1A1, GZMB, H1-8, H2AC1, H2AC13, H2AC19, H2AC4, H2AC6, H2AC7, H2AZ1, H2BC1, H2BC12, H2BC13, H2BC14, H2BC15, H2BC3, H2BC4, H2BC6, H2BC7, H2BC8, H3C1, H3C10, H3C13, H3C3, H3Y1, H4C1, H4C11, H4C12, H4C15, H4C2, H4C3, H4C4, H4C5, H4C6, H4C9, HAO2, HAP1, HAUS1, HAVCR2, HBQ1, HCRTR1, HDAC3, HDAC4, HDAC7, HDAC8, HDHD5, HECW1, HENMT1, HERC5, HERPUD1, HES1, HES5, HEXB, HEXIM1, HEXIM2, HEY1, HEYL, HFE, HFM1, HGF, HGSNAT, HHIP, HHLA2, HIBCH, HIC1, HIF1A, HINT1, HIP1R, HIPK2, HKDC1, HLA-A, HLA-C, HLA-DPA1, HLA-DPB1, HLA-DQA1, HLA-DQB2, HLA-DRA, HLA-DRB1, HLA-DRB3, HLA-E, HLX, HMCN2, HMG20B, HMGB1, HMGB2, HMGCL, HMGN1, HMOX1, HMX2, HNF4A, HNRNPA2B1, HNRNPL, HNRNPU, HOXA4, HOXC10, HOXD3, HOXD9, HP1BP3, HPSE, HRAS, HRH2, HS3ST5, HSD17B10, HSD3B1, HSP90AB1, HSP90B1, HSPA1A, HSPA1B, HSPA1L, HSPA2, HSPA4L, HSPA5, HSPA9, HSPB1, HSPD1, HTN3, HTR1B, HTR2B, HTR6, HTRA2, HTT, HYI, IAPP, ICA1L, ICMT, ID1, ID2, IDH3G, IER3IP1, IFITM2, IFITM3, IFNA1, IFNA10, IFNA17, IFNA2, IFNA21, IFNA4, IFNK, IFRD1, IFT140, IFT20, IFT52, IFT54, IFT57, IFT81, IGF1, IGF1R, IGF2, IGF2BP1, IGFBP2, IGFN1, IGHMBP2, IHH, IHO1, IL10, IL11, IL11RA, IL12B, IL12RB1, IL13, IL13RA2, IL16, IL17RC, IL18, IL1A, IL1B, IL1RAPL1, IL2, IL23A, IL23R, IL27, IL2RA, IL2RB, IL36A, IL36B, IL37, IL4, IL4R, IL6, IL7, ILK, IMMP1L, IMPA1, IMPACT, IMPDH1, ING2, ING4, INHBB, INPP4B, INPP5D, INPP5F, INS, INSIG1, INSR, INTS13, INTS5, INTS7, INVS, IP6K1, IPO5, IQCF3, IQGAP1, IRAK3, IRF3, IRS1, ISL1, ITGA1, ITGA10, ITGA2, ITGA3, ITGA6, ITGA9, ITGAD, ITGAX, ITGB1, ITGB1BP1, ITGB3, ITLN1, ITPKA, IVD, IVNS1ABP, JAK1, JAK2, JAK3, JAM3, JCHAIN, JPH2, JUN, KARS1, KASH5, KAT2A, KAT5, KATNA1, KATNB1, KCNA1, KCNC2, KCNE1, KCNF1, KCNIP3, KCNJ12, KCNJ6, KCNJ8, KCNK10, KCNMB4, KCNN1, KCNQ1, KCNQ2, KCNV1, KCNV2, KCTD17, KDM1A, KDM2A, KDM5A, KDR, KHK, KIF17, KIF19, KIF1C, KIF2C, KIF3C, KIR2DL4, KITLG, KLF4, KLHDC1, KLRC2, KLRD1, KMT2E, KMT5B, KPNA2, KPNB1, KRAS, KRI1, KRT19, KRT75, KRT76, KRTAP13-2, KRTAP5-2, KTN1, LAMA1, LAMB2, LAMP5, LAMTOR2, LAMTOR5, LARGE1, LARGE2, LARP7, LBX1, LCA5, LCE1E, LDB3, LDLR, LDLRAD4, LEF1, LGALS9, LHB, LHCGR, LHX1, LHX8, LILRA5, LILRB3, LIMA1, LIMK1, LIMS1, LLGL2, LMNB1, LMO7, LMOD1, LMOD2, LPAR1, LPAR3, LPIN1, LPIN2, LPL, LRIT3, LRP1, LRP12, LRP2, LRP5, LRRC8E, LRRK2, LRRN3, LRRTM3, LSM10, LSM14B, LSR, LTBP1, LY9, LYN, LYZ, M1AP, MACROH2A1, MAD1L1, MAD2L2, MAFB, MAGOH, MAGOHB, MALT1, MAOA, MAP1B, MAP2K1, MAP2K2, MAP2K4, MAP2K5, MAP3K11, MAP3K5, MAP4, MAP4K1, MAPK1, MAPK10, MAPK13, MAPK14, MAPK9, MAPKAPK2, MAPRE1, MAPT, MARCKS, MARVELD2, MAT2A, MAT2B, MATR3, MBTPS1, MBTPS2, MCAM, MCHR1, MCM3, MCM3AP, MCM6, MCM7, MCM8, MDFIC, MDH2, MDK, MDM2, MEAF6, MED21, MED24, MEF2C, MEN1, MET, METAP1, METTL13, METTL5, METTL6, MFSD2B, MGAT4D, MGAT5B, MGLL, MGRN1, MIB1, MICAL3, MICALL2, MINDY1, MINDY2, MIPEP, MKNK1, MLH1, MLST8, MMACHC, MME, MMGT1, MMP12, MMP2, MMP9, MORF4L1, MOSMO, MOV10, MPC2, MPG, MPP1, MPP7, MR1, MRAP2, MRE11, MRPL13, MRPL2, MRPL50, MRPS15, MRPS25, MRPS30, MS4A4A, MSH2, MSH3, MSMP, MSR1, MST1, MSTN, MSX1, MT-CO2, MT-CYB, MT-ND4, MT-ND5, MT-ND6, MTAP, MTCL2, MTIF2, MTLN, MTM1, MTNR1B, MTOR, MTPN, MTRR, MTTP, MUC17, MUL1, MUTYH, MYADM, MYBBP1A, MYBL2, MYBPC3, MYCT1, MYD88, MYH2, MYH6, MYH9, MYL1, MYL2, MYL6, MYLK2, MYO16, MYO3B, MYO7A, MYOCD, MYOD1, MYOF, MYSM1, NABP1, NAGA, NAIP, NANOS3, NAT1, NAV1, NBAS, NBL1, NBN, NBR1, NCAN, NCAPD3, NCDN, NCF1, NCF2, NCOA2, NCOA3, NCOA7, NCR3, NDNF, NDST2, NDUFA11, NDUFA12, NDUFA5, NDUFA8, NDUFB10, NDUFB5, NDUFB7, NDUFB8, NDUFB9, NDUFS6, NEB, NECTIN2, NECTIN4, NEDD4, NEDD4L, NEDD9, NEFL, NEGR1, NEK10, NENF, NEO1, NES, NEURL1, NEUROD1, NEUROG3, NEXMIF, NEXN, NF1, NF2, NFATC3, NFATC4, NFIB, NFKB1, NFKBIA, NFKBIE, NFKBIL1, NFKBIZ, NGF, NGFR, NGRN, NHLRC1, NIBAN1, NIBAN2, NIN, NIPA2, NKX2-3, NKX2-6, NKX3-1, NKX6-1, NLE1, NLGN2, NLRC5, NLRP12, NLRP3, NLRP6, NMI, NMNAT1, NMT1, NOD1, NOG, NOL6, NONO, NOP53, NOS1, NOS3, NOTCH1, NOTCH2, NOX3, NPAS4, NPHP1, NPLOC4, NPPA, NPPB, NPS, NPSR1, NQO2, NR1D1, NR1H2, NR1H3, NR1H4, NR2E1, NR4A1, NR4A3, NR5A2, NRAS, NRF1, NRIP1, NRP1, NSD2, NSD3, NSDHL, NSG2, NT5E, NTF3, NTRK2, NTSR1, NUB1, NUBP1, NUDT16, NUDT16L1, NUMA1, NUMB, NUP155, NUP50, NUP62, NUP88, NUP93, OAS1, OAS3, OAZ2, OC90, ODAD3, OFD1, OGFOD3, OGN, OPRK1, OR13C4, OR1M1, OR2T10, OR3A1, OR52W1, OR56A1, OR6B1, OR6B2, OR6K6, OR6N1, OR9G4, ORC1, ORC2, OSM, OSR2, OTC, OTUD4, OTUD6B, OTX1, OTX2, OXT, OXTR, P2RX1, P2RX4, P2RX5, P2RX7, P2RY1, P2RY6, PABPN1, PACC1, PACS2, PADI1, PAFAH1B1, PAIP1, PAK1, PAK4, PAN3, PANK2, PARD6A, PARK7, PARP1, PARP16, PARP4, PARP9, PAWR, PAX2, PAX3, PAX8, PAXIP1, PBRM1, PCBP4, PCCA, PCDHGC3, PCIF1, PCNA, PCSK1, PCSK1N, PCYOX1, PCYOX1L, PDCD1, PDCD10, PDE2A, PDE3A, PDE4D, PDGFA, PDGFB, PDGFD, PDGFRA, PDGFRB, PDHA2, PDHB, PDIA3, PDIK1L, PDPK1, PDPN, PDS5A, PDZK1, PECAM1, PEX11G, PEX12, PEX2, PEX7, PFN2, PGAM1, PGAP2, PGK2, PGLYRP3, PGM1, PGM2L1, PHB2, PHF10, PHF19, PHKG2, PHLDA1, PHLDB1, PHLPP2, PHTF1, PI16, PIF1, PIGA, PIGV, PIH1D1, PIK3C2A, PIK3CA, PIK3CB, PIK3CD, PIK3CG, PIK3R1, PIK3R2, PIK3R3, PIK3R4, PIM1, PIM2, PIN1, PINK1, PIP4K2C, PIP4P1, PIP4P2, PIP5KL1, PITPNC1, PKIB, PKP1, PKP2, PLA2G10, PLA2G1B, PLA2G2A, PLA2G2C, PLA2G2D, PLA2G3, PLA2G4A, PLA2G5, PLA2G6, PLAAT1, PLAU, PLCB1, PLCB4, PLCD1, PLCE1, PLCG1, PLCG2, PLCL2, PLD1, PLD6, PLEKHG5, PLEKHM1, PLIN5, PLK1, PLK2, PLK3, PLK4, PLK5, PLN, PLPP4, PLXND1, PM20D1, PMAIP1, PMS2, PNLDC1, PNLIP, PNPLA2, PNPLA8, POLA1, POLDIP2, POLE2, POLE3, POLR1B, POLR2C, POLR2G, POLR2J2, POLR2L, POLR3A, POLR3F, POLRMT, POM121L12, POMC, POT1, POU4F1, POU4F2, POU4F3, PPARA, PPARG, PPARGC1A, PPFIBP1, PPM1D, PPP1CB, PPP1R17, PPP1R3B, PPP1R3C, PPP1R3D, PPP1R9B, PPP2CB, PPP2R1B, PPP2R3A, PPP2R3B, PPP2R5D, PPP3CA, PPP3CC, PPP3R1, PPP6R3, PPT1, PRAP1, PRDM13, PRDM4, PRDX2, PRELP, PRKAA1, PRKAA2, PRKACA, PRKACG, PRKAG1, PRKAG2, PRKAG3, PRKAR1A, PRKCA, PRKCD, PRKCH, PRKCZ, PRKD1, PRKD2, PRKDC, PRLR, PRMT1, PRMT5, PRMT8, PRND, PROC, PRSS37, PRXL2B, PSIP1, PSMA1, PSMA4, PSMA5, PSMB10, PSMB11, PSMB4, PSMB5, PSMB6, PSMB8, PSMB9, PSMC2, PSMC3, PSMC6, PSMD1, PSMD10, PSMD14, PSMD2, PSMD3, PSMD4, PSMD6, PSMD8, PSME3, PTBP1, PTCD3, PTCH1, PTCHD1, PTEN, PTGDS, PTGER4, PTGES, PTGES3, PTGIS, PTGS1, PTGS2, PTK2B, PTK6, PTN, PTPN1, PTPN11, PTPN23, PTPN6, PTPRC, PTPRJ, PTPRO, PTPRQ, PTPRT, PTTG2, PXK, PXN, PYCARD, PYCR3, PYGL, PYGO1, QSOX1, RAB11FIP1, RAB12, RAB15, RAB17, RAB21, RAB23, RAB26, RAB38, RAB39B, RAB3A, RAB41, RAB4A, RAB8A, RAB8B, RABGEF1, RABL2B, RAC1, RAC3, RACGAP1, RAD1, RAD51, RAD51B, RANBP1, RAP1B, RAP2A, RAPGEF1, RAPGEF3, RAPSN, RARG, RASA1, RASA3, RASGRF1, RAVER1, RB1, RBBP4, RBBP8, RBFOX2, RBM22, RBM4, RC3H1, RC3H2, RCBTB2, RD3, RDH10, RDH8, RDX, REC8, REEP6, RELA, RELN, REPS1, RER1, RESF1, REST, RETN, RETREG2, RFC1, RFC4, RFC5, RFK, RFTN1, RHBDF2, RHEB, RHOA, RHOQ, RILP, RIMS4, RIPK3, RNASE10, RNASE9, RNASEK, RNF111, RNF112, RNF125, RNF13, RNF133, RNF151, RNF157, RNF185, RNF213, RNF220, RNF5, RNF8, ROCK2, ROR2, RORA, ROS1, RP1, RP1L1, RPAP1, RPIA, RPL21, RPL23, RPL27, RPL27A, RPL29, RPL3, RPL34, RPL4, RPL41, RPL5, RPLP2, RPP30, RPS11, RPS25, RPS27A, RPS3, RPS3A, RPS6KA5, RPS6KB2, RPTOR, RPUSD4, RRAGA, RRP12, RRP8, RSL1D1, RSPO2, RTN4, RTTN, RUFY4, RUNX1, RUSC1, RUVBL1, RXRA, RYR2, S100A1, S100A8, S100A9, S1PR1, S1PR4, SALL1, SAMD8, SAMM50, SASH3, SCAMP3, SCAPER, SCARB1, SCN10A, SCN1A, SCN1B, SCN5A, SCN7A, SCX, SCYL1, SDCCAG8, SDHB, SEC14L2, SEC16A, SEC22A, SEC23A, SEC23IP, SEC62, SEC63, SELENOM, SEM1, SEMA3C, SEMA3E, SEMA3F, SEMA4C, SEMA4D, SEMA5A, SEMA6A, SEMA6B, SEMA6C, SEMA6D, SENP6, SEPTIN1, SEPTIN4, SERINC3, SERINC5, SERP1, SERPINB5, SERPINB8, SERPINE1, SERPINF2, SERPINH1, SETD2, SETDB1, SETDB2, SFN, SFRP1, SFTPA1, SGCD, SGCZ, SGPP2, SH2B1, SH2D1A, SH2D1B, SH3BGRL, SH3BP2, SH3GL2, SH3YL1, SHB, SHC2, SHH, SHLD1, SHLD2, SHMT1, SHMT2, SHOC2, SHOX2, SHROOM4, SIAH1, SIK1, SIKE1, SIN3A, SINHCAF, SIRT1, SIRT2, SIRT6, SKA1, SKA2, SKIC8, SLAIN2, SLC10A7, SLC12A7, SLC15A2, SLC16A1, SLC16A3, SLC17A8, SLC18A1, SLC1A1, SLC1A2, SLC22A12, SLC22A2, SLC23A1, SLC23A3, SLC24A4, SLC25A10, SLC25A12, SLC25A15, SLC25A19, SLC25A26, SLC26A2, SLC26A5, SLC27A4, SLC2A4, SLC2A5, SLC30A6, SLC34A1, SLC38A1, SLC38A2, SLC39A14, SLC39A3, SLC39A5, SLC39A6, SLC4A10, SLC4A2, SLC5A11, SLC5A3, SLC6A1, SLC6A13, SLC6A14, SLC6A18, SLC6A3, SLC7A11, SLC7A13, SLC7A6, SLC9A1, SLC9A4, SLCO1B3, SLIT2, SLMAP, SLN, SLPI, SLX4, SMAD2, SMAD3, SMAD4, SMAD5, SMAD6, SMAD7, SMARCA4, SMARCA5, SMARCB1, SMARCC2, SMARCD2, SMC1A, SMC3, SMCR8, SMG1, SMG6, SMN1, SMO, SMPD1, SMPD3, SMPDL3A, SMU1, SMYD5, SNAI1, SNAP23, SNCA, SNRNP200, SNRNP35, SNRPB2, SNRPE, SNTA1, SNW1, SNX20, SNX27, SNX5, SOCS2, SOCS3, SOD1, SORBS1, SORT1, SOS2, SOSTDC1, SOX11, SOX9, SP1, SP3, SPAG17, SPAG5, SPAG8, SPDL1, SPEF1, SPHK2, SPI1, SPINK5, SPINT3, SPIRE2, SPO11, SPON1, SPP1, SPRED2, SPTAN1, SPTB, SPTBN1, SPTBN4, SPTBN5, SRARP, SRC, SREBF1, SRI, SRR, SSTR4, ST3GAL1, ST6GAL1, STAG2, STAM, STARD4, STAT1, STAT5A, STAU1, STAU2, STC1, STC2, STIL, STING1, STK26, STK33, STK38, STK39, STMN2, STRA6, STRAP, STRBP, STX12, STX1A, STX1B, STX3, STX4, STXBP1, STXBP4, SUFU, SULF2, SULT1A1, SULT2A1, SUPT6H, SURF6, SYNCRIP, SYNGR3, SYNJ2, SYNJ2BP, SYNPO, SYS1, SYT1, SYT11, SYT6, SYT8, SYTL1, SYTL2, TADA2A, TAF10, TAF11, TAF13, TAF1L, TAF5L, TAF7, TAF7L, TAF9, TAL1, TARDBP, TBC1D3B, TBL1X, TBX18, TBX2, TBX3, TCAP, TCEAL7, TCF21, TCF7, TCP1, TDG, TDRD5, TDRD9, TEAD2, TEAD3, TENT4A, TERF1, TESC, TET1, TFPI, TFRC, TGFA, TGFB1, TGFB2, TGFB3, TGFBR1, TGFBR2, TGFBR3, THBD, THBS1, THOC1, THY1, TIAM2, TICAM2, TIE1, TIMM8A, TIMP1, TIPARP, TIPIN, TIRAP, TK1, TK2, TLN1, TLR2, TLR4, TLR6, TLR7, TLR9, TMBIM1, TMBIM6, TMC8, TMED9, TMEM102, TMEM131L, TMEM14B, TMEM150A, TMEM161A, TMEM165, TMEM183A, TMEM25, TMEM98, TMOD3, TMSB10, TMSB4X, TNF, TNFRSF12A, TNFSF10, TNFSF11, TNFSF13, TNFSF14, TNFSF4, TNKS, TNKS2, TNNI1, TNNT2, TNNT3, TNPO1, TNRC6B, TNXB, TOGARAM2, TOMM20L, TOMM70, TP53, TP53INP1, TP63, TPM3, TPP1, TPPP, TPRG1L, TRA2B, TRAF3IP2, TRAPPC11, TRAPPC13, TRAPPC2, TRARG1, TRAT1, TREM1, TREM2, TREX1, TRIM25, TRIM32, TRIM5, TRIM6, TRIM63, TRIM71, TRIM9, TRIOBP, TRIP13, TRIT1, TRMT10A, TRMT112, TRPC5, TRPM4, TRRAP, TRUB2, TSC1, TSC2, TSPO, TTC19, TTC8, TTL, TTLL1, TTPA, TUBA1B, TUBA3C, TUBA3E, TUBAL3, TUBB2B, TUBB4B, TUBB6, TUBGCP2, TWF1, TWIST1, TXNDC15, TXNIP, TYK2, TYRO3, TYRP1, U2AF2, UBA6, UBA7, UBAC1, UBASH3B, UBB, UBC, UBD, UBE2B, UBE2D3, UBE2L3, UBE2M, UBE2N, UBE2O, UBE2U, UBE3A, UBL4B, UBQLN1, UBR3, UBXN2B, UCHL5, UGGT2, UGT1A8, UGT1A9, UGT2B11, UGT2B17, UMOD, UNC5B, UNC5D, UPF2, UPF3B, UQCR10, UQCRFS1, USP16, USP18, USP19, USP34, USP35, USP50, USP8, UTP4, UTRN, UTS2, UTS2R, VAMP3, VAMP4, VAMP8, VASH1, VASN, VAT1, VAV3, VCAM1, VDAC1, VEGFA, VEGFC, VIPR2, VPS13A, VPS18, VPS26B, VPS4A, VPS4B, VTI1B, VWA1, VWC2L, WASF1, WASHC2C, WDR45B, WDR48, WDR59, WDR70, WFS1, WIPI1, WNK1, WNT1, WNT11, WNT16, WNT2, WNT4, WNT5A, WNT7A, WNT9B, WTIP, WWC3, WWP2, XBP1, XCL2, XDH, XPC, XPO1, XRCC1, XRCC5, XRCC6, XRN1, YAP1, YEATS4, YKT6, YWHAE, YWHAH, ZBED1, ZBTB16, ZBTB6, ZC3H12A, ZC3H3, ZDHHC15, ZDHHC20, ZDHHC8, ZFAND1, ZFP36L1, ZFP57, ZFPM2, ZFYVE27, ZFYVE28, ZNF304, ZNF335, ZNF488, ZNF639, ZNHIT1, ZP1, ZP3, ZSWIM7, ZZEF1
